Source: Rummagene, which extracts columns of genes from supplementary tables. Genes are given as human symbols even where the study used another organism, and not in the table's order.

Genes (39): PON1 VEGFA APP PTGS1 CASP8 COL3A1 NR3C2 GSK3B NR3C1 GSTM1 PPARG CCND1 AR NOS3 F7 IGFBP3 ALOX5 CAV1 CASP3 NQO1 CRP IL6 HIF1A RUNX2 AHR GSTP1 NR1I3 NFE2L2 CYP1B1 HSPB1 ICAM1 CYP3A4 RELA ERBB2 PRKCA SELE ESR1 VCAM1 EGFR
Column: IRNF_47_2539942.nxml-Table_2-Gene

Paper: PMC12315129
